Paper: PMC12183866 (part 1 of 4)
Gene lists read by software from the paper's tables and supplementary files (Rummagene). Names were converted to human gene symbols, whatever the organism studied; row order is not kept.

Column: 13059_2025_3638_MOESM9_ESM.xlsx-Slide-tags-human_cortex-Astro_1
Genes (41): CLU, ATP1B2, LAMA2, PLCL1, L3MBTL4, MCC, ADAMTSL3, VEGFA, CLMN, TNC, BCL2, TTN, SLC24A4, CA8, SLC1A3, FAT4, SLC7A11, EDNRA, PARD3B, CP, PRKCQ, PIGC, PLCH1, TBL1X, GLIS3, LRRC3B, PLP1, COL5A2, PDE4B, JUNB, PRRX1, SHISA6, MFGE8, CPQ, CHI3L1, ERBB4, FOXO1, SAMD4A, RYR3, ANGPT1, PBX3

Column: 13059_2025_3638_MOESM9_ESM.xlsx-Slide-tags-human_cortex-Astro_2
Genes (41): THSD7A, LIFR, ATP1B2, TRPS1, ITPR2, SERPINA3, SHISA6, PTPRZ1, GULP1, ARHGAP15, TTN, PLP1, CST3, CA8, MCC, GFAP, GLIS3, PARD3B, ZNF804B, CDH13, CD44, CLIC4, ADAMTSL3, ZNRF3, ERBB4, CLU, PDE4B, PGCKA1, PRKCQ, CHI3L1, HILPDA, COL5A2, SLC24A4, CHST9, SLC1A3, TOX, ZNF98, RYR3, FOXO1, TSHZ2, L3MBTL4

Column: 13059_2025_3638_MOESM9_ESM.xlsx-Slide-tags-human_cortex-Astro_3
Genes (39): CLU, CHI3L1, CST3, GULP1, TRPS1, PLP1, PFKFB2, GFAP, ADAMTS9, CHST9, BCL2, PDE7B, TSHZ2, SLC24A4, SORCS3, RPL28, RYR3, VEGFA, ADAMTSL3, TNC, COL5A2, SLC1A3, PLCH1, RAB3IP, ROBO2, TTN, MCC, IGFBP5, ERBB4, ARHGAP15, CD44, PDE4B, ANO4, GLIS3, PBX3, PRKCQ, MT2A, SFMBT2, HILPDA

Column: 13059_2025_3638_MOESM9_ESM.xlsx-Slide-tags-human_cortex-Astro_4
Genes (49): APOE, NRG1, CRYAB, ANOS1, RPS27A, SLC1A3, TIMP1, ALDH1A2, PMP2, ZBTB20, RPS18, LUZP2, PTMA, SERPINB9, RPL28, GLUL, PLAT, TNFRSF1B, RPLP1, TNFSF10, RGS16, PVALB, KCNK13, MT-ND6, ALCAM, ST6GAL1, RPL32, SLC1A2, ZFP36, ARHGAP25, MARCKSL1, TMSB10, IFITM3, PDE9A, GRIK1, FCGBP, PARP9, DISC1, PLEKHO2, FTL, CST3, MT-CO1, PFKFB2, QDPR, TUBA1A, PTN, RNF220, RPS27, ZFHX3

Column: 13059_2025_3638_MOESM9_ESM.xlsx-Slide-tags-human_cortex-Astro_6-SEAAD
Genes (43): MCC, ETV6, ATP1B2, ZNF804B, RYR3, MT2A, USH1C, PLCH1, VIM, GFAP, CD44, PDE7B, PRELID2, CLU, CD9, ROBO2, PFKFB2, DLC1, ADAMTS9, IGFBP5, TTN, TSHZ2, PDE4B, SLC1A3, GLIS3, CLIC4, TNC, CHST9, KIAA1755, SORCS3, CST3, BCL2, PLP1, PRKCQ, THSD7A, JUN, PHYHD1, HSPA2, GALNT15, VEGFA, SDC4, COL5A2, CHI3L1

Column: 13059_2025_3638_MOESM9_ESM.xlsx-Slide-tags-human_cortex-Chandelier_1
Genes (46): ARHGAP18, MT-CO1, ERBB4, GULP1, SAMD5, DCHS2, PTCHD4, CNTN5, LHFPL3, LAMA2, SHISA6, COL5A2, CEMIP, RNF220, UTRN, UNC5B, CALN1, PTPRT, ARHGAP6, GALNTL6, SDK1, CRH, PDE5A, TOX, NTNG1, RUNX2, LYPD6B, ZNF804A, LUZP2, NUP210L, CDH12, ROBO2, ZNF804B, MOB3B, ZNF385D, ANO4, GPC6, CA8, PBX3, THSD7A, BLM, TTN, PLEKHH2, PLAT, PVALB, GRIK1

Column: 13059_2025_3638_MOESM9_ESM.xlsx-Slide-tags-human_cortex-Chandelier_2
Genes (41): FTH1, DCHS2, GALNTL6, SFMBT2, SRGAP2C, GRIN3A, SORL1, PLEKHH2, TOX, LHFPL3, PAMR1, GFAP, ERBB4, RPLP1, FSTL4, HSP90AA1, CDH12, PVALB, FSTL5, TAFA4, MYO16, SCG2, CNTN5, UNC5C, LPAR6, RASSF8, EDIL3, ITPR2, RPS18, THSD7A, LUZP2, PDE1C, ADRA1A, PTPN13, PDE5A, PAPPA, ARHGAP18, C1QL1, ZNF804B, ITGA8, SDK1

Column: 13059_2025_3638_MOESM9_ESM.xlsx-Slide-tags-human_cortex-Endo_2
Genes (48): SLC2A1, NXN, RAI14, ELOVL7, ADGRL4, IFITM3, THSD7A, SAT1, MT2A, TNS3, GULP1, CLDN5, VIM, GRIK1, MECOM, VWF, HIGD1B, TANC1, ZFPM2, FRAS1, GFAP, SLC1A3, GLIS3, ITM2A, PALD1, RPS27, TIMP1, IFI27, PDE7B, ADAMTS9, RPL28, ERG, PBX3, PGCKA1, ID3, FAT4, PIK3R3, RYR3, RPL32, NEDD9, UTRN, PRELID2, TTN, SFMBT2, MCC, ARHGAP15, ATP10A, S100A1

Column: 13059_2025_3638_MOESM9_ESM.xlsx-Slide-tags-human_cortex-L2_3_IT_1
Genes (39): SDK1, ROBO1, RPL32, TIMP3, VIPR2, RIT2, RPS18, NTNG1, GREB1L, GALNTL6, SORCS3, ROS1, GULP1, NELL1, SEMA6D, SEMA5A, FRAS1, PDE1C, PDE5A, DCC, BMPR1B, PBX3, RORB, GLIS3, FSTL4, CST3, CDH13, CA10, POU6F2, ANKUB1, ROBO2, LAMA2, MT-ND6, ZBTB20, UNC5C, SRGAP1, CLU, CHST9, IFITM3

Column: 13059_2025_3638_MOESM9_ESM.xlsx-Slide-tags-human_cortex-L2_3_IT_10
Genes (40): CCK, POU6F2, CHST9, GLIS3, ZNF804B, NELL1, ROBO2, RNF220, GALNTL6, VIPR2, THSD7A, ROS1, RIT2, HS3ST5, CCBE1, CEMIP, ABCB1, MT-CO1, PDE7B, CA10, CST3, PTPRT, RPS18, PDE5A, GULP1, TIMP3, SEMA5A, MAML3, COL5A2, RORB, RPS27, FTH1, L3MBTL4, NTNG1, HSP90AA1, SHISA6, SEMA6D, PDE1C, CLU, ANKUB1

Column: 13059_2025_3638_MOESM9_ESM.xlsx-Slide-tags-human_cortex-L2_3_IT_12
Genes (39): NRG1, NCK2, ALK, ZNF804A, RPL32, FTH1, RPLP1, SCG2, DOCK2, SORL1, P2RY14, TIMP3, C1QTNF7, ELK3, EPHA6, A2M, ROBO2, GPC6, ANGPT2, BICC1, TRPS1, GLIS3, RORB, UBC, RPS18, PCSK1N, SHISA6, RYR3, NKAIN3, CCP110, MEIS2, ETS2, CP, CTNNA3, PDE5A, ZFPM2, CLU, NRGN, SEMA5A

Column: 13059_2025_3638_MOESM9_ESM.xlsx-Slide-tags-human_cortex-L2_3_IT_13
Genes (45): RORB, MT-ND6, HILPDA, GULP1, DCC, SEMA5A, SEMA6D, EMCN, PDE7B, GALNTL6, SHISA6, PLXDC2, NTNG1, RPL32, PDE5A, RPS27A, L3MBTL4, LAMA2, IGSF21, GFAP, CCK, GPC6, LAMA4, HSP90AA1, NRG1, RIT2, CTSZ, PTMA, CHST9, ARHGAP15, ZNF804B, IPCEF1, TSHZ2, VAV3, PTPRT, DCHS2, THSD7A, ADAM12, NRGN, VIPR2, CNTN5, NELL1, PLCL1, COL5A2, GLIS3

Column: 13059_2025_3638_MOESM9_ESM.xlsx-Slide-tags-human_cortex-L2_3_IT_2
Genes (36): SEMA3C, PCDH15, TIMP3, ROBO2, ROS1, ANKUB1, HSD11B1, KCNIP4, CNTN5, SHOC1, FAT4, INPP4B, DPP10, CDH13, TMEM132C, TOX3, SEMA6D, RUNX2, ZNF804B, NRG1, GALNTL6, TIMP1, IFIT3, ANO4, FTH1, CTNNA2, HYCC1, GREB1L, SEMA5A, CCN2, PDE5A, CLU, CPNE4, GPC6, KIAA1217, CCK

Column: 13059_2025_3638_MOESM9_ESM.xlsx-Slide-tags-human_cortex-L2_3_IT_3
Genes (48): SORCS3, RORB, SGCZ, TMEM163, RUNX2, PLXDC2, CLU, DCHS2, SCG2, FTH1, KCNH5, GFAP, SORL1, PLCH1, SEMA6D, VIPR2, IGSF21, ARHGAP15, ROBO2, MAML3, FOXP2, PTPN13, CNTN5, ADAMTS9, ATP1B2, COL5A2, ZFPM2, PTPRT, NTNG1, GULP1, CPNE4, MT-ND6, PDE7B, NRG1, SLIT3, L3MBTL4, RPS27A, THSD7A, POU6F2, UNC5C, KIAA1755, GALNTL6, DCC, S100A16, SAMD3, DLC1, KCNIP4, RBFOX1

Column: 13059_2025_3638_MOESM9_ESM.xlsx-Slide-tags-human_cortex-L2_3_IT_5
Genes (43): VIPR2, IPCEF1, L3MBTL4, PDE5A, CPQ, PFKFB2, FSTL5, FTH1, DCHS2, SEMA5A, CLU, UTRN, NELL1, SHISA6, THSD7A, SEMA6D, IGSF21, GPC6, PLXDC2, PDE7B, DLC1, VAV3, PRUNE2, NRG1, ZNF804B, CA10, COL5A2, MT-CO1, MT-CO2, RORB, GULP1, NTNG1, GFAP, PTPRT, FSTL4, LAMA4, CCK, ROBO2, HS3ST5, RIT2, RYR3, SLC1A3, PLCH1

Column: 13059_2025_3638_MOESM9_ESM.xlsx-Slide-tags-human_cortex-L2_3_IT_6
Genes (39): SEMA6D, NELL1, CDH13, THSD7A, CNTN5, RIT2, ELK3, RPS18, CNTNAP4, PBX3, GALNTL6, CLU, TTN, RPL32, NRG1, GLIS3, CA10, NTNG1, PLXDC2, MOXD1, SHISA6, ROBO2, PDE5A, IFITM3, ARHGAP18, EFCAB13, PDE7B, GPC6, SDK1, ZBTB20, SRGAP1, PDE1C, GRM3, GULP1, RORB, VWF, MT-ND6, SLC24A4, UNC5C

Column: 13059_2025_3638_MOESM9_ESM.xlsx-Slide-tags-human_cortex-L4_IT_1
Genes (41): TIMP1, CLU, SEMA6D, SEMA3E, DCHS2, SORCS3, GALNTL6, PDE4B, FRAS1, CNTN5, PDE5A, ATP10A, PFKFB2, RBFOX1, UTRN, HS3ST5, PLCH1, RUNX2, SEMA5A, PTPRT, GPC6, CDH12, FOXP2, TSHZ2, GFAP, UNC5C, DLC1, EFCAB13, RELN, NELL1, S100A16, NTNG1, COL5A2, RORB, DCC, ROBO2, RPS27A, GRM3, MAML3, POU6F2, VWC2L

Column: 13059_2025_3638_MOESM9_ESM.xlsx-Slide-tags-human_cortex-L4_IT_2
Genes (47): SORCS3, GFAP, PDE7B, GPC6, CDH12, MAN1A1, VWC2L, DCC, ADGRL4, VIPR2, L3MBTL4, COL5A2, FSTL4, PTCHD4, MEIS2, LYPD6B, SHISA6, RAI14, NTNG1, ZNF804B, IGSF21, LAMA3, SORL1, EPHA3, FSHR, RORB, RPS27, PTPRT, FTH1, DCHS2, TSHZ2, NELL1, HS3ST4, FSTL5, PDE5A, IL1RAPL2, SEMA6D, POU6F2, CST3, PLCXD3, PLCH1, CLU, ARHGAP15, MT-CO1, HS3ST5, LRTM3, ROBO2

Column: 13059_2025_3638_MOESM9_ESM.xlsx-Slide-tags-human_cortex-L4_IT_3
Genes (42): ZNF804B, RIT2, NELL1, CA12, CA10, HS3ST5, HSP90AA1, RPS27A, LYPD6B, LAMA4, THSD7A, SCG2, LAMA2, SORCS3, PDE5A, MEIS2, VIPR2, SEMA6D, ARHGAP15, NPY, PLCH1, RPS27, IPCEF1, PLP1, NTNG1, UNC5C, FSHR, CCK, FSTL4, SGCZ, L3MBTL4, VWC2L, COL5A2, IGSF21, GULP1, PTCHD4, ROBO2, KCNH8, COL19A1, FGD4, RORB, PDE7B

Column: 13059_2025_3638_MOESM9_ESM.xlsx-Slide-tags-human_cortex-L4_IT_4
Genes (44): IGSF21, SORCS3, RPS27, PDE5A, PDE7B, UNC5B, OTOGL, LIFR, SEMA5A, CHST9, COL19A1, FSHR, SCG2, COL5A2, PTPRT, C21orf91, PLCH1, INPP5D, KCNH5, NTNG1, UNC5C, KMO, FSTL4, CDH12, HS3ST5, IL1RAPL2, ZNF208, UTRN, RYR3, CA10, CDH13, L3MBTL4, KLHL4, DCHS2, MT2A, PTCHD4, SEMA6D, ZNF804B, VWC2L, GPC6, KIAA1755, VIPR2, MT-ND6, ARHGAP15

Column: 13059_2025_3638_MOESM9_ESM.xlsx-Slide-tags-human_cortex-L5_ET_2
Genes (44): TSHZ2, SELL, KIAA1217, EMCN, SORCS3, IGSF21, HS3ST5, UNC5C, RIT2, CDH12, PCSK1N, SHISA6, ERG, MEIS2, SV2C, ADCY8, NTNG1, FRAS1, RPS27A, CMTM8, GULP1, COL5A2, HSP90AA1, PLCL1, TTN, MT1X, ANO4, ARHGAP15, PDE5A, LHFPL6, ZNF804B, FTH1, ROBO1, TPPP3, PLCH1, ADAM12, ROBO2, RPS18, DCHS2, MYLK, PTMA, SERPINE2, SEMA5A, PCSK6

Column: 13059_2025_3638_MOESM9_ESM.xlsx-Slide-tags-human_cortex-L5_IT_1
Genes (43): NTNG1, PDE5A, ROBO2, GPC6, RYR3, CPT1A, VIPR2, CLU, GFAP, CALN1, DCHS2, SHISA6, RPL36A, GRIK1, PLCXD3, ZNF804B, MT-CO1, CNTNAP4, NPFFR2, ARHGAP15, MAN1A1, SEMA6D, IFIT3, POU6F2, DCC, CA8, RPS27, COL5A2, OTOGL, SCG2, FOXP2, ADGRL4, FSTL4, IL1RAPL2, TSHZ2, HSP90AA1, ADAMTS17, ALDH1A2, VAV3, CHST9, PTPRT, HS3ST5, SORCS3

Column: 13059_2025_3638_MOESM9_ESM.xlsx-Slide-tags-human_cortex-L5_IT_2
Genes (42): CNTNAP4, DCHS2, MT-CO1, GPC6, RIT2, ARHGAP15, GRM3, UTRN, PDE4B, GFAP, PRUNE2, PTCHD4, SEMA6D, RPS18, CNTN5, SEMA3E, L3MBTL4, SORCS3, ABCB1, COL19A1, MAN1A1, SHISA6, PDE5A, CDH12, PDLIM5, NTNG1, RORB, PLCH1, CLU, CCBE1, DCC, HS3ST5, POU6F2, PCDH15, COL5A2, GALNTL6, SEMA5A, DBI, CDH13, PTPRT, ROBO2, FSTL4

Column: 13059_2025_3638_MOESM9_ESM.xlsx-Slide-tags-human_cortex-L5_IT_3
Genes (44): GFAP, TLL1, SRGAP2C, GALNTL6, PLXDC2, ABCB1, MAN1A1, EPHA3, IGSF21, CST3, ZNF804B, NTNG1, CHST9, PGCKA1, CRH, CCBE1, CNTNAP4, PLCXD3, SEMA6D, ERG, PTPRT, DACH1, SORCS3, ADGRL4, PDE5A, SHISA6, TSHZ2, SEMA5A, NELL1, KCNH5, FOXP2, ALDH1A2, PTMA, GPC6, PRUNE2, CLU, DCHS2, FTH1, ARHGAP15, DCC, RORB, GADD45B, VAV3, CEMIP

Column: 13059_2025_3638_MOESM9_ESM.xlsx-Slide-tags-human_cortex-L5_IT_5
Genes (42): PDE5A, GFAP, GRIK1, NTNG1, SHISA6, ZBTB20, PTPRT, CA10, RPL32, CLU, GULP1, RORB, POU6F2, CMTM8, ZNF804B, TMSB10, DCC, CNTN5, PDE4B, L3MBTL4, IL1RAPL2, SORCS3, MAML3, KCNH5, CHST9, SEMA5A, PGCKA1, PRUNE2, COL5A2, PLCH1, ROBO2, EFCAB13, CACNG5, PCDH15, GALNTL6, GPC6, DCHS2, RYR3, PLCL1, GRM3, PDE7B, ARHGAP15

Column: 13059_2025_3638_MOESM9_ESM.xlsx-Slide-tags-human_cortex-L5_IT_6
Genes (42): ROBO2, APOD, GRIN3A, MT-ND6, RBFOX1, TANC1, GFAP, PARP4, HIPK2, GULP1, PRUNE2, RIT2, DNAH11, NTNG1, HILPDA, CSRP1, PTPRT, ALDH1A2, NELL1, RPS18, PDE5A, SLC1A3, DBI, CNTN5, CST3, PLCL1, CLU, SFRP1, MFSD2A, SEMA5A, CD58, LHFPL6, L3MBTL4, COL5A2, FAM222A, IL33R, POU6F2, RASSF2, RPL32, FSTL4, TIMP1, AEBP1

Column: 13059_2025_3638_MOESM9_ESM.xlsx-Slide-tags-human_cortex-L5_IT_7
Genes (44): HSP90AA1, NRG1, ANKUB1, SLIT3, ARHGAP18, L3MBTL4, SGCZ, CDKN1C, TRHDE, CPNE4, PLXDC2, GRIN3A, COL5A2, MAN2A1, RPL32, MT-CO1, MS4A4E, DCHS2, NTNG1, LDLRAD3, PCDH15, ARHGAP15, GPC6, PLCH1, UBC, RYR3, C8orf34, SEMA5A, SORCS3, CA10, UNC13C, PDE5A, KCNIP4, PTPRT, TSHZ2, RORB, DCC, ROBO2, GRM3, IL1RAPL2, CSGALNACT1, PDE7B, CCBE1, FSTL5

Column: 13059_2025_3638_MOESM9_ESM.xlsx-Slide-tags-human_cortex-L5_6_NP_1
Genes (45): FSTL5, GRIK1, TTN, MT-ND6, FRAS1, PDE5A, ZNF385D, SHISA6, RPL36A, CNTNAP4, SEMA3E, ADAM12, LUZP2, SAMD3, SAMD5, NPSR1, LHFPL3, KIAA1217, CPNE4, ROBO2, COL12A1, PDE4B, PLPP4, CST3, GFAP, UST, UTRN, C8orf34, GPC6, RPL32, SPHKAP, NELL1, IFITM3, CLU, DCC, TOX, PHLDB2, MEIS2, DLC1, SDK2, CDH9, SAT1, B2M, CDH13, CEMIP

Column: 13059_2025_3638_MOESM9_ESM.xlsx-Slide-tags-human_cortex-L5_6_NP_2
Genes (45): RPL28, ROBO2, TOX, PDE4B, RCAN3, ADAMTS9, UBC, HS3ST5, COL5A2, LUZP2, MCC, GPC6, CEMIP, CDH13, SHISA6, UTRN, DCC, CPNE4, GRIK1, SGCZ, CDH12, FSHR, SEMA3E, PCDH15, MT2A, CLU, PTPRT, ALDH1A2, RPS27, TSHZ2, SAMD5, RPL32, BCL11B, SDK2, PDE5A, HSP90AA1, SDK1, ADAMTSL1, HSD11B1, CA10, COL12A1, NELL1, MEIS2, LHFPL3, SORCS3

Column: 13059_2025_3638_MOESM9_ESM.xlsx-Slide-tags-human_cortex-L5_6_NP_3
Genes (40): HGF, PTPRT, ANKUB1, HS3ST4, KCNH5, DCC, TOX, TTN, DYSF, COL11A1, FRAS1, FTH1, ANKRD18A, QRFPR, CDH13, GPC6, PLCL1, RORB, PDZRN4, FSTL5, LRRK1, UST, HTR2C, SMIM3, CPNE4, PDE1C, CABLES1, GRIK1, ALCAM, SAMD5, MEIS2, CTNNA3, SPATA22, DLC1, PDE5A, PDE4B, UTRN, ARHGAP18, ITPR2, LUZP2

Column: 13059_2025_3638_MOESM9_ESM.xlsx-Slide-tags-human_cortex-L5_6_NP_4
Genes (43): SAMD5, TTN, MEIS2, NELL1, DCC, SEMA3E, CALD1, CFTR, GRIK1, GPC6, PDE4B, ERG, RPS18, PLIN3, CDH13, TOX, ADAM12, SHISA6, NPSR1, PDE5A, HS3ST5, PLCL1, ROBO1, GRM3, RIT2, ADRA1A, L3MBTL4, PCP4, LIFR, PRUNE2, SP110, BCL2, GPRIN3, ADAMTS12, CA10, FSHR, PTPRT, UNC5C, ROBO2, RPL11, CLIC4, LUZP2, RNF220

Column: 13059_2025_3638_MOESM9_ESM.xlsx-Slide-tags-human_cortex-L6_CT_1
Genes (45): PDE5A, S100A1, SEMA5A, SEMA3E, SLIT3, IGSF21, ZBTB20, UNC5B, PALD1, ROBO2, LYPD6B, FOXP2, CST3, SFMBT2, UTRN, POU6F2, SDK2, GALNTL6, CNTNAP4, PDE4B, CHST9, SGCZ, RIT2, MILR1, COL5A2, PLXDC2, RPL32, TRPM3, DLC1, PLIN5, GPRIN3, EFCAB13, GRM3, HS3ST4, SULF1, RPL28, RYR3, ANKUB1, IPCEF1, ZNF804B, CDH12, GLIS3, FSTL5, RBFOX1, GPC5

Column: 13059_2025_3638_MOESM9_ESM.xlsx-Slide-tags-human_cortex-L6_CT_2
Genes (46): CDH12, SDK1, GALNTL6, DCC, C8orf34, ADAMTSL1, NTNG1, RPS27, SULF1, GFAP, POU6F2, ROBO2, RYR3, COL5A2, ZBTB20, ANKUB1, SEMA3E, ALDH1A2, ZNF804B, CLU, SEMA6D, MCC, LHFPL6, CHST9, SORCS3, FOXP2, DLC1, CNTNAP4, DCHS2, IGSF21, PTPRT, CDH13, CST3, PDE5A, SGCZ, ARHGAP15, FSTL5, SHISA6, MEIS2, PLXDC2, SEMA5A, RPS18, PCDH15, ABCB1, RIT2, CNTN5

Column: 13059_2025_3638_MOESM9_ESM.xlsx-Slide-tags-human_cortex-L6_IT_Car3_1
Genes (42): PCDH15, COL19A1, HS3ST5, ATP10A, GPC6, SGCZ, MAML3, PTPRT, POU6F2, NRG1, RIT2, ZNF804B, DACH1, SEMA5A, CDH12, GFAP, GPC5, ARHGAP15, CNTN5, PBX3, PLEKHH2, PDE5A, POSTN, KLHL1, LAMA3, SAMD5, NTNG1, SEMA6D, COL8A1, GALNTL6, RPS27A, ANXA3, RUNX2, CCK, SHISA6, ARHGAP18, PLXDC2, THEMIS, FRAS1, SAMD3, SAT1, SORCS3

Column: 13059_2025_3638_MOESM9_ESM.xlsx-Slide-tags-human_cortex-L6_IT_Car3_2
Genes (45): UNC5C, CDH12, HS3ST5, MAML3, SLC24A4, NELL1, CNTN6, MT-ND6, ADAMTSL1, THSD7B, PTCHD4, PDE1C, EPB41L4A, SAT1, NTNG1, DLC1, RPS27, CA10, POSTN, PRELID2, THSD7A, SEMA6D, SORCS3, SFMBT2, SHROOM3, ZNF804B, GALNTL6, CLU, FRAS1, RIT2, NRG1, KLHL1, MT-CO1, PCSK5, PDLIM5, TRHDE, PBX3, PDE5A, TSHZ2, FSTL4, NR4A2, ANXA3, ROBO2, DACH1, CHST9

Column: 13059_2025_3638_MOESM9_ESM.xlsx-Slide-tags-human_cortex-L6_IT_Car3_3
Genes (47): IFIT3, CACNG5, SORCS3, CST3, CA10, DCHS2, VIPR2, RPS27, TRHDE, RIT2, GALNTL6, CLU, MAML3, PDE1C, ANXA3, NRG1, GPC6, POSTN, NTNG1, FSTL5, CNTN5, ATP10A, NELL1, SEMA6D, DCC, VAV3, UNC5C, ROBO2, ITGB8, HGF, CD9, POU6F2, ARHGAP18, THSD7A, PLXDC2, PDE5A, LAMA4, PTPRT, CHST9, L3MBTL4, ZNF804B, TLL1, DACH1, MOXD1, SDK1, SHISA6, ARHGAP15

Column: 13059_2025_3638_MOESM9_ESM.xlsx-Slide-tags-human_cortex-L6_IT_1
Genes (45): ID3, POU6F2, FOS, SGCZ, HSPA2, PRKCQ, CLU, SEMA5A, CPVL, SCG2, MT-CO2, PCSK6, PTPRT, SAMD5, UNC5C, SORCS3, SLC16A9, ZNF804B, GALNTL6, NELL1, CST3, DBI, PDZRN4, ROBO2, RGMA, MAML3, GPC6, CDH13, GPRIN3, CNDP1, HILPDA, SVIL, TOX, TANC1, GRIK1, MT-ND6, HSD11B1, CNTN5, DCC, PDE7B, CTSZ, FTH1, SEMA6D, CCL2, ZBTB20

Column: 13059_2025_3638_MOESM9_ESM.xlsx-Slide-tags-human_cortex-L6_IT_2
Genes (45): SEMA6D, CHST9, PTPRT, ARHGAP18, CCK, GULP1, NTNG1, POU6F2, L3MBTL4, PDE5A, CST3, SHISA6, CDH13, FSTL5, SGCZ, CA10, ZBTB20, ROBO2, IGSF21, SORCS3, PLCH1, GPC6, ABCB1, ARHGAP15, PLCL1, HS3ST5, NRG1, MYO16, ANKUB1, COL5A2, CCBE1, COL19A1, CLU, DCHS2, RIT2, PCSK1N, NELL1, PLXDC2, MAML3, DCC, MT-CO1, SEMA5A, ZNF804B, GFAP, UNC5C

Column: 13059_2025_3638_MOESM9_ESM.xlsx-Slide-tags-human_cortex-L6b_1
Genes (45): DCC, RYR3, SPHKAP, ZNF385D, HS3ST5, LIFR, HS3ST4, DCHS2, PLXDC2, PDE5A, PCDH11X, CALN1, ADAMTSL1, PTPRT, PDE4B, CCBE1, EFCAB13, SHISA6, SORCS3, THSD7B, RBFOX1, SGCZ, LHFPL3, CNTNAP4, DLC1, C8orf34, UNC5C, FAT4, FRAS1, SRGAP2C, ROBO2, ZFPM2, ARHGAP18, SULF1, POU6F2, TOX, ANKUB1, UTRN, LHFPL6, NRG1, RNF220, PCDH15, COL19A1, ARHGAP15, ALDH1A2

Column: 13059_2025_3638_MOESM9_ESM.xlsx-Slide-tags-human_cortex-L6b_2
Genes (45): COL19A1, LHFPL6, ZNF385D, ROBO2, ADRA1B, CDH13, CCBE1, PLAT, DCHS2, CST3, NRG1, RPL32, UTRN, RYR3, HS3ST5, SORCS3, IGSF21, SEMA5A, TOX, B2M, FOXP2, ALDH1A2, SHISA6, ARHGAP15, POU6F2, DLC1, RPS18, PTPRT, SGCZ, PDE4B, SLC1A2, COL5A2, ADAMTSL1, CLU, SEMA3E, SPHKAP, RPS27A, SULF1, PTCHD4, LHFPL3, CDH12, FRAS1, C8orf34, PDE5A, SLC1A3

Column: 13059_2025_3638_MOESM9_ESM.xlsx-Slide-tags-human_cortex-L6b_4
Genes (47): PLIN3, ARHGAP15, NPY, RYR3, SRGAP2C, DCC, SLC1A3, CACNG5, CDH12, SPHKAP, IGSF21, MAN1A1, CCBE1, TOX, PLCXD3, UNC5C, UNC5B, RNF220, SORCS3, SHISA6, GPC6, POU6F2, CLU, SLC24A4, CNTNAP4, DCHS2, PTPRT, FRAS1, FSTL4, SGCZ, COL19A1, PDE5A, ROBO2, NRG1, ZFPM2, BCL2, DLC1, PLXDC2, ROS1, ERG, LHFPL3, UTRN, GRAMD2B, HS3ST4, ALDH1A2, HSP90AA1, LHFPL6

Column: 13059_2025_3638_MOESM9_ESM.xlsx-Slide-tags-human_cortex-L6b_5
Genes (47): ZNF98, SGCZ, LHFPL6, SEMA3C, FSTL4, HS3ST4, POU6F2, ROBO1, ROS1, PLCL1, PCSK1N, SHISA6, SEMA3A, UTRN, MAN1A1, DLC1, IPCEF1, ROBO2, ALDH1A2, LAP3, DCHS2, FRAS1, PTPRT, MID1, COL19A1, RYR3, LUZP2, ALCAM, SULF1, RNF220, CDH12, PDE4B, PDE5A, L3MBTL4, LHFPL3, SORL1, ZFPM2, HSP90AA1, CCBE1, SORCS3, TTN, RPL28, CLU, CBLN2, PCSK5, MEIS2, EPHA3

Column: 13059_2025_3638_MOESM9_ESM.xlsx-Slide-tags-human_cortex-L6b_6
Genes (46): LHFPL6, SEMA6D, CDH13, CLU, HSP90AA1, DLC1, SEMA3E, CNTNAP4, GALNTL6, FRAS1, RNF220, ARHGAP15, LHFPL3, UNC5C, MEIS2, CHST9, IQGAP2, ZBTB20, PDE4B, ANKUB1, PDE5A, PDE7B, SHISA6, NTNG1, GFAP, UTRN, SORCS3, ATP10A, DCHS2, L3MBTL4, PCSK5, RPL32, HS3ST5, PTPRT, RYR3, PLXDC2, FOXP2, CDH12, PTCHD4, SEMA5A, COL19A1, ROBO2, ADAMTSL1, SCG2, EFCAB13, POU6F2

Column: 13059_2025_3638_MOESM9_ESM.xlsx-Slide-tags-human_cortex-Lamp5_1
Genes (44): KIT, CMTM8, ERBB4, NRG1, CNTN5, PRELID2, PBX3, SORCS3, LUZP2, MYO16, RHBDF2, CXCL14, RBFOX1, EYA4, PDE5A, SGCZ, NTNG1, FRAS1, PTPRT, CLU, MAML3, ADRA1A, FSTL5, FTH1, BCL11B, GRIK1, RPL32, MT-ND6, SEMA6D, TTN, RAB3IP, SFMBT2, PCSK6, TMTC2, GALNTL6, FBXL7, GRIP1, GRM3, PCDH15, UNC5C, CNTNAP4, UNC13C, KCNH5, FBN2

Column: 13059_2025_3638_MOESM9_ESM.xlsx-Slide-tags-human_cortex-Lamp5_2
Genes (47): KIT, GRIK1, CA8, RPS27, ZNF385D, SHISA6, GFAP, KCNH5, RELN, UNC5C, MT-CO1, ROBO2, LAMP2, NRG1, SV2C, CDH6, CNTNAP4, MT-CO2, CDH13, ZBTB20, GRIN3A, SPP1, PBX3, TIMP3, ST18, CD53, CDH12, ANO4, PRELID2, LAMA3, LUZP2, VWC2L, L3MBTL4, ERBB4, SEMA6D, CHST9, COL5A2, ARHGAP15, SGCZ, THSD7A, TOX, PLCH1, PTPRT, NTNG1, SORCS3, PDE1C, ADAMTSL3

Column: 13059_2025_3638_MOESM9_ESM.xlsx-Slide-tags-human_cortex-Lamp5_3
Genes (45): SHISA6, PCSK6, CLMP, ARHGAP10, ATP8B4, SAMD3, MYO16, PID1, PRELID2, RBMS3, FTH1, SV2C, FAT4, PTPRT, RELN, TANC1, RPS27A, CD63, THSD7A, PDE5A, ZNF385D, MAFB, MT-CO1, TOX, RGS2, PLEKHG1, EFCAB13, UNC13C, NRG1, FGF13, CNTNAP4, GAD2, LGALS3BP, KIT, SORL1, ATP1B2, ROBO2, GRIK1, SCG2, NTNG1, GRIP1, EGFR, ITM2A, KCNH5, FRAS1

Column: 13059_2025_3638_MOESM9_ESM.xlsx-Slide-tags-human_cortex-Lamp5_5
Genes (43): VWC2, GALNTL6, PTMA, WLS, GRIK1, CNTN5, SORCS3, MT-CO2, RNF220, HS3ST5, PTPRT, SFMBT2, FSTL5, PDE4B, PDLIM5, SLIT3, UTRN, STAT5A, SEMA5A, ROBO2, PDE7B, FTH1, LYPD6B, PDE5A, LAMA3, CNTNAP4, SAMD5, CEMIP, SGCZ, COL5A2, RELN, NUPR1, KIF6, NRG1, DLC1, DISC1, MAML3, ZNF804B, IL1RAPL2, NPY, ADAM33, CXCL14, ADAMTSL3

Column: 13059_2025_3638_MOESM9_ESM.xlsx-Slide-tags-human_cortex-Lamp5_Lhx6_1
Genes (46): GRIN3A, SGCZ, ARHGAP6, CDH13, GRIK1, THSD7A, ATP8B4, ARHGAP15, DCHS2, CHST9, SV2C, ZNF385D, SORCS3, GFAP, UNC13C, ST6GAL1, ANO4, CCK, FBN2, PLXDC2, PRELID2, LUZP2, PTPRT, SEMA5A, RAB3IP, ZNF804B, PDE5A, PTMA, KCNH5, TMEM255A, TTN, ERBB4, CCBE1, TOX, GULP1, COL25A1, PCDH15, LYPD6B, KIT, BCL2, ROBO2, SEMA6D, HS3ST5, PDGFD, MYO16, ADAMTSL3

Column: 13059_2025_3638_MOESM9_ESM.xlsx-Slide-tags-human_cortex-Micro-PVM_1
Genes (46): ARHGAP15, SFMBT2, ARHGAP6, GLUL, LY96, FOXP2, C1QA, MYO1F, CD44, HCLS1, LACC1, PBX3, IKZF1, CLU, RBFOX1, COL5A2, HK2, TRPS1, PRELID2, PARP9, TNS3, F13A1, NCKAP1L, MSR1, TTN, DISC1, CD163, GALNTL6, MT-CO1, MRC1, APOD, SLC1A3, VAV3, L3MBTL4, ARHGAP18, STAB1, TFEC, CD53, NAMPT, PDE4B, RIN3, GULP1, CASP4, THBS1, TMEM163, IQGAP2

Column: 13059_2025_3638_MOESM9_ESM.xlsx-Slide-tags-human_cortex-Micro-PVM_1_1-SEAAD
Genes (45): NEDD9, SKAP2, CD38, RREB1, CTSB, MCTP2, CD55, MYOF, FTH1, ITPR2, TNFSF10, BCL6, RBM47, TRIM38, CPVL, UTRN, MT-CO2, C1QTNF7, CASP4, S100A8, DOCK8, IFI44L, IFI16, RAB20, ETV6, HLA-DRA, LIMD1, HILPDA, TBL1X, PLXDC2, GBP2, RPL28, VCAN, TBXAS1, LDLRAD3, MT-CO1, RPL36A, HLA-DMB, S100A16, PTPRC, IL13RA1, AOAH, SAT1, IL1RN, S100A9

Column: 13059_2025_3638_MOESM9_ESM.xlsx-Slide-tags-human_cortex-Micro-PVM_2
Genes (45): MRC1, PLP1, PDE4B, SPP1, MAML2, PBX3, SLC1A3, ARHGAP15, ETV6, INPP5D, PALD1, CPQ, CD58, DENND3, ARHGAP6, C11orf65, ITPR2, GRIK1, GFAP, SFMBT2, TBC1D14, APBB1IP, CASP4, DISC1, IPCEF1, HS3ST5, IFITM3, ST6GAL1, PRKCQ, PLXDC2, PTPRC, RPL28, TTN, APOD, CST3, RUNX1, CDH13, MSR1, MT-ND6, SEMA6D, RBFOX1, FOXP2, OLR1, TNS3, LMO2

Column: 13059_2025_3638_MOESM9_ESM.xlsx-Slide-tags-human_cortex-Micro-PVM_2_2-SEAAD
Genes (45): SLC1A3, ERG, S100A1, APBB1IP, IFITM3, ITM2A, TTN, SLC2A1, PTPRT, APOLD1, FRMD4B, LUZP2, PLP1, NXN, ARHGAP15, LRRC1, BCL2, CDH13, EPB41L4A, PARD3B, PROM1, ID3, LAMA3, ATP10A, PFKFB3, PRKCH, APOD, GRIK1, THSD7A, SEMA6D, CPQ, RPS27, RASAL3, PVALB, TOX, CDH12, COL5A2, UTRN, GFAP, ZBTB20, PRELID2, TBC1D14, TIMP1, FTH1, SAMD3

Column: 13059_2025_3638_MOESM9_ESM.xlsx-Slide-tags-human_cortex-OPC_1
Genes (42): NTNG1, CREB3L2, XYLT1, CDH13, PTPRZ1, MT-CO1, ROBO1, RFFL, FOXO1, BCAS1, SDK1, IP6K3, PCDH15, RPL36A, ARHGAP15, ALCAM, LYPD6B, BTBD17, DISC1, ERBB4, RBFOX1, TMEM235, COL9A2, RPS27, PDE7B, FBN2, NELL1, TNS3, LHFPL6, PBX3, RIT2, THSD7A, VWC2L, LUZP2, CHST9, SOX8, BCHE, TUBA1A, SHISA6, CSRP1, EFCAB13, SEMA5A

Column: 13059_2025_3638_MOESM9_ESM.xlsx-Slide-tags-human_cortex-OPC_2
Genes (44): ZFPM2, DCC, OLIG1, SGCZ, TTN, DISC1, L3MBTL4, THSD7A, PDE4B, BCAS1, SMOC1, CST3, LHFPL3, PCDH15, RIT2, ST6GAL1, LUZP2, GALNTL6, APOD, GRAMD2B, SEMA3E, CACNG5, PTPRZ1, SLC1A3, NELL1, PDE7B, SORCS3, FMO2, PBX3, RAI14, PTN, ERBB4, ARHGAP15, CDH13, PRELID2, SFMBT2, PTPRT, SEMA5A, COL20A1, UNC5C, COL5A2, GRIK1, RAB3IP, NTNG1

Column: 13059_2025_3638_MOESM9_ESM.xlsx-Slide-tags-human_cortex-OPC_2_2-SEAAD
Genes (43): DISC1, PIGC, CST3, ARHGAP15, SMOC1, PTPRT, LUZP2, PDE7B, THSD7A, SEMA5A, CACNG5, VEGFA, TANC1, PDZD2, GRIK1, SORCS3, PBX3, COL5A2, CHST9, LHFPL3, RAI14, RAB3IP, RIT2, CDH13, DLC1, SAT1, NELL1, COL20A1, PROM1, SEMA3E, APOD, SHISA6, ERBB4, PTPRZ1, KCNH5, PCDH15, ZFPM2, UNC5C, L3MBTL4, PDE4B, PTN, TTN, ST6GAL1

Column: 13059_2025_3638_MOESM9_ESM.xlsx-Slide-tags-human_cortex-Oligo_1
Genes (41): COL5A2, TTN, ANO4, PARD3B, PTPN13, RPS27A, FTH1, SEMA6D, CECR2, PCSK6, ERBB4, UNC5C, PDE5A, CBR1, CDH13, RNF220, CNTNAP4, PBX3, RBFOX1, SHISA6, PLCL1, GRIK1, GALNTL6, SEMA5A, RPL28, PRKCQ, MEIS1, PDZD2, ADAMTSL3, PRELID2, DYSF, PLP1, PDE4B, PIEZO2, CNDP1, OPALIN, RPL32, PLXDC2, ZBTB20, UACA, ABI3BP

Column: 13059_2025_3638_MOESM9_ESM.xlsx-Slide-tags-human_cortex-Oligo_2
Genes (42): SH3RF1, NPC1, SERPINA3, OPALIN, PDE5A, PLP1, RPL32, CNDP1, COL5A2, ST18, MEIS1, C1orf198, CLMN, AKNA, PRKCQ, PALD1, PLXDC2, WASF2, DISC1, ITGB8, MAN2A1, POLR2F, PARD3B, CDH13, RGMA, SEPTIN10, KLHL4, ANO4, SORCS2, RNF220, PDLIM5, RPL28, PCSK1N, PDE7B, CPQ, SEMA6D, UNC5C, MOB3B, SORCS3, RPS27, RASGRP3, PLCH1

Column: 13059_2025_3638_MOESM9_ESM.xlsx-Slide-tags-human_cortex-Oligo_3
Genes (40): CLIC4, GRM3, RUNX2, ZNF676, PDE4B, QDPR, BCAS1, CLMN, RPL32, PLCL1, LUZP2, TAFA4, PLP1, EPB41L4A, SGCZ, UNC5C, RPL23A, SEMA6A, CPQ, SH3RF1, GALNTL6, COL5A2, RPL28, RNF220, ANO4, ZFPM2, SLC1A3, PBX3, RPLP1, PLIN3, PTN, ATP10A, HS3ST5, TMEM106A, PCDH15, NKX2-2, RPL36A, RORB, ZBTB20, TNS3

Column: 13059_2025_3638_MOESM9_ESM.xlsx-Slide-tags-human_cortex-Oligo_4
Genes (44): ANO4, PDE5A, MARCKSL1, MAN2A1, FTH1, BCAS1, SEMA6D, PDE4B, CNTNAP4, RASGRP3, CDK18, RBFOX1, CDH13, RNF220, PLXDC2, CLIC4, C1orf198, PRKCQ, CPQ, RPS18, CNDP1, KIAA1755, PIEZO2, PLCL1, RPL32, APOD, SFMBT2, HS3ST5, PTPN13, MOB3B, COL5A2, CLMN, MT-ND6, PDLIM5, OPALIN, CNTN2, SLC1A3, ZBTB20, RPL28, PLP1, CD9, UNC5C, LDB3, PBX3

Column: 13059_2025_3638_MOESM9_ESM.xlsx-Slide-tags-human_cortex-Pax6_1
Genes (42): DLC1, WLS, PRKD3, ROBO2, FOXO1, NELL1, ANO4, HSD11B1, CDH12, SORCS3, FTH1, PDE5A, TTN, ADRA1B, RELN, ARHGAP15, L3MBTL4, LRRC3B, GRIK1, CNTN5, TIMP3, HS3ST5, GLIPR1L1, UNC5B, GLIS3, PLCXD3, SCG2, ZNF521, UNC5C, GRIP1, IGSF21, DCC, SAT1, RBMS3, SYT6, PDE4B, SDK2, SEMA6D, SHISA6, NRP2, ERBB4, MYLK

Column: 13059_2025_3638_MOESM9_ESM.xlsx-Slide-tags-human_cortex-Pax6_3
Genes (42): FTH1, MCC, CHRNA7, CCK, PDE4B, RGS12, NRG1, RPS18, DCHS2, ANKUB1, ROBO2, ARHGAP18, PDLIM5, SEMA5A, FSTL5, RXFP1, C1QTNF7, PTPRT, MAML3, ZNF385D, RBFOX1, WLS, PDE5A, SORCS3, GALNTL6, RUNX2, RELN, ITGB8, PTPN13, SLC24A3, PLCXD3, CDH13, TRPM3, THSD7A, CNR1, TMTC2, ARHGAP6, CNTN5, P2RY14, NACC2, MMD2, GRIK1
